Paper: PMC3617172 (part 2 of 4)
Source: Rummagene, which extracts columns of genes from supplementary tables. Genes are given as human symbols even where the study used another organism, and not in the table's order.

Column: pone.0060213.s010.xlsx-Cluster_of_i-Symbol
Caption: The significantly changed genes (>1.5 fold, q<0.05) were retrieved and annotated (**Table S1**)  Gene lists (>1.5 fold, q<0.05).(XLSX)  Click here for additional data file
Genes (2038): A4GALT AARS1 AARSD1 ABCA12 ABCB4 ABCB7 ABCB9 ABCC3 ABCC5 ABCE1 ABHD12 ABHD16A ABI2 ABLIM1 ABLIM3 ABTB1 ACAT1 ACBD7 ACOT7 ACOT9 ACOX3 ACSS2 ACTA2 ACTG2 ACTL6A ACVR1 ADAM19 ADAP1 ADARB1 ADCY6 ADGRB2 ADGRL1 ADHFE1 ADISSP ADM ADORA2B ADSL AEN AFAP1L1 AFF1 AFG3L2 AGO1 AGPAT1 AHNAK AIMP2 AIRIM AK1 AK2 AK3 AKAP11 AKAP13 AKR1A1 AKR7A3 ALAD ALDH16A1 ALDH1A3 ALDH1B1 ALG14 ALKBH3 ALOX5 ALYREF AMD1 AMMECR1 AMOT ANAPC10 ANAPC15 ANKRA2 ANKRD13A ANKRD16 ANKRD29 ANKRD37 ANKRD9 ANLN ANP32B ANPEP ANTXR2 ANXA4 AP1S1 AP1S2 APAF1 APOBEC3B APOBEC3C APOBEC3F APOLD1 APP APPBP2 ARF1 ARF5 ARHGAP1 ARHGAP11A ARHGAP11B ARHGAP19 ARHGAP33 ARHGDIB ARHGEF18 ARHGEF3 ARHGEF6 ARID3A ARL2 ARL4A ARL4C ARMCX3 ARSA ARSD ASAP2 ASB13 ASPM ASTN2 ATAD2 ATAD3A ATF3 ATF5 ATG4B ATL3 ATOH8 ATOSA ATP1A1 ATP2A2 ATP2B4 ATP2C1 ATP5F1C ATP5F1D ATP5MC1 ATP5ME ATP5PB ATP6AP2 ATP6V0C ATP6V0D1 ATP6V0E1 ATP6V0E2 ATP6V1D ATP6V1E1 ATP6V1F ATP9A ATPAF1 ATRIP AUNIP AURKA AURKAIP1 AXL B2M B3GAT3 BABAM1 BABAM2 BACC1 BANF1 BARD1 BAX BBX BCAP29 BCAT1 BCAT2 BCCIP BCKDHA BCL2 BCL2L1 BCL2L12 BCS1L BDNF BEX3 BEX4 BHLHE40 BICC1 BIK BIRC5 BKGD BLCAP BLM BLOC1S2 BMP1 BMPR2 BMS1 BNIP1 BNIP3 BNIP3L BOD1 BOP1 BORA BRD8 BRI3 BRIX1 BRSK1 BSDC1 BST1 BTBD10 BTF3 BTG1 BTG2 BTN3A2 BUB1 BUB1B BUB3 BUD23 BYSL BZW2 C11orf68 C18orf54 C1QBP C1QL4 C1QTNF1 C1R C1S C3 C8orf33 CA12 CALCOCO1 CAMK2N1 CAMSAP2 CANT1 CARM1 CASP1 CASP3 CASP4 CAV1 CAVIN2 CAVIN3 CBLN2 CBR3 CBX5 CCBE1 CCDC106 CCDC138 CCDC14 CCDC198 CCDC34 CCDC59 CCDC77 CCDC90B CCDC92 CCDC9B CCN1 CCNB1 CCNB1IP1 CCNB2 CCNC CCND1 CCNDBP1 CCNF CCNG1 CCNH CCPG1 CCT2 CCT3 CCT6A CCT6B CCT7 CCZ1B CD24 CD276 CD320 CD44 CD46 CD59 CD70 CDA CDC123 CDC20 CDC23 CDC25A CDC25B CDC25C CDC42BPB CDC45 CDCA2 CDCA3 CDCA4 CDCA7L CDCA8 CDCP1 CDH10 CDIP1 CDK18 CDK5RAP2 CDK5RAP3 CDK7 CDKN1A CDKN2A CDKN2C CDKN2D CDKN3 CEACAM1 CEBPB CEBPD CEL CELSR3 CEMIP2 CENPA CENPE CENPF CENPL CENPM CENPN CENPV CENPW CEP104 CEP135 CEP152 CEP20 CEP85 CERS5 CERS6 CES2 CFAP68 CFH CGB1 CGB5 CGGBP1 CGN CHCHD4 CHCHD6 CHD9 CHEK1 CHIC2 CHLSN CHMP6 CHPF CHRAC1 CHST15 CHST7 CIAPIN1 CIRBP CKAP2 CKAP2L CKAP5 CKB CKLF CKS1B CKS2 CLDN1 CLDN2 CLDN23 CLEC4E CLIP2 CLPP CLPX CLSTN1 CLTA CLTRN CMBL CMC2 CMSS1 CMTM3 CMTM4 CNIH3 CNOT7 CNOT9 CNPY3 CNRIP1 CNTNAP2 CNTROB COASY COBLL1 COL27A1 COL4A5 COL8A1 COMMD2 COPE COPRS COPS3 COPS4 COPS6 COPZ2 COQ2 COQ3 CORO1B COX16 COX5A CPE CPEB2 CPQ CPSF2 CPSF4 CREBRF CRELD1 CRLF3 CRLS1 CRMP1 CROT CRTAP CS CSE1L CSMD3 CSNK1A1 CSNK1G1 CST3 CSTF2 CSTF3 CTCFL CTDSPL CTHRC1 CTNNAL1 CTPS1 CTSA CTSB CTSV CTSZ CTTN CUL1 CUTA CWC27 CWF19L1 CXADR CXCL1 CXCL2 CXCL6 CXCL8 CXorf38 CYB561A3 CYB5A CYB5R1 CYBC1 CYBRD1 CYC1 CYP27A1 CYP2J2 CYP2S1 CYRIB CYSTM1 CYTH1 D2HGDH DAB2 DAW1 DAZAP1 DCAF15 DCAKD DCBLD2 DCDC2 DCPS DCTN3 DCUN1D3 DCUN1D5 DCXR DDIAS DDIT3 DDIT4L DDR1 DDX10 DDX18 DDX19B DDX21 DDX39A DDX46 DEF8 DEGS1 DENND2A DEPDC1B DEPP1 DESI2 DGKA DGLUCY DHCR24 DHRS11 DHX33 DHX38 DIAPH3 DIMT1 DIS3L DKC1 DKK3 DLGAP5 DLL3 DNAI3 DNAJB6 DNAJB9 DNAJC12 DNAJC9 DNASE2 DNLZ DNPH1 DNTTIP1 DOCK2 DORIP1 DPCD DPH2 DPH5 DPYSL2 DRAM1 DRAP1 DRAXIN DSE DTD1 DTNA DUS2 DUS3L DUSP12 DUSP3 DUSP6 DUSP8 DUT DYSF E2F2 E2F5 EBI3 EBNA1BP2 ECHDC3 ECI2 ECPAS EDEM2 EDF1 EEF1A2 EEF1AKMT3 EEF1B2 EEF2 EEIG1 EFCAB11 EFNA1 EFNB1 EFTUD2 EI24 EIF1AX EIF2A EIF3B EIF3E EIF3F EIF3G EIF3I EIF3J EIF3K EIF3L EIF3M EIF4A2 EIF4A3 EIF5 EIF5A EIF6 ELAPOR1 ELF1 ELMO2 ELOC EMC4 EMC9 EMD EMG1 EMP3 ENO2 ENSA ENTREP1 ENTREP3 EPB41L2 EPB41L3 EPDR1 EPHA4 ERAL1 ERCC1 ERCC5 ERCC6L ERP29 ESPL1 ESYT2 ETS2 ETV5 ETV6 EWSR1 EXO1 EXOSC10 EXOSC2 EXOSC3 EXOSC5 EXOSC6 EXOSC8 EXOSC9 EXT1 EXT2 EYA3 FAAP100 FAAP20 FADS1 FAM110A FAM133B FAM13B FAM149A FAM174B FAM216A FAM89B FANCD2 FANCG FANCI FARP1 FAS FASTKD3 FASTKD4 FAT1 FBL FBN1 FBN2 FBXL13 FBXO22 FBXO32 FBXW4 FBXW7 FBXW9 FECH FERMT1 FEZ1 FGB FH FHL1 FHL2 FHOD3 FIBP FICD FILIP1L FIRRM FJX1 FKBP1A FLRT2 FMNL2 FN1 FN3KRP FNBP1 FNDC4 FOSL1 FOXA1 FOXD1 FOXM1 FOXN3 FOXO1 FOXO3 FOXRED1 FRAS1 FRMD6 FST FTSJ1 FUCA1 FUOM FXR1 FYN GAA GAB2 GAD1 GADD45A GALK1 GALNT11 GAR1 GART GAS2L3 GAS6 GBA1 GBE1 GBP1 GCAT GCSH GEMIN4 GEMIN6 GFOD1 GFRA1 GGH GGT1 GGTLC2 GINS2 GINS3 GINS4 GIPC1 GJA1 GJB2 GLB1 GLIPR1 GLIPR2 GLOD4 GLRX3 GMNN GNAQ GNB4 GNG10 GNG11 GNL2 GNL3 GNPTG GOLGA8B GOLGB1 GOT2 GPAA1 GPAM GPATCH4 GPC1 GPC4 GPHN GPN2 GPR137B GPR37 GPRC5C GPRIN2 GPSM2 GPT2 GPX1 GRB10 GRB14 GREM1 GRN GRPEL1 GRWD1 GSDMB GSDME GSTCD GSTM1 GSTM2 GSTM4 GSTO2 GSTZ1 GTF2A2 GTF2H3 GTPBP6 GTSE1 GUF1 H1-0 H1-2 H2AC18 H2AX H2AZ1 H2BC12 H2BC5 H3-3B H4C3 HACL2 HADH HAPLN1 HAS3 HASPIN HAUS4 HAUS7 HAUS8 HBD HBEGF HBP1 HCFC1R1 HDAC3 HDAC9 HDDC2 HDHD5 HEATR1 HEBP2 HEXB HFE HHAT HHEX HIF1A HIRIP3 HJURP HLA-A HLA-DMA HLA-F HLA-G HM13 HMBS HMCES HMGB1 HMGB2 HMGB3 HMGN2 HMMR HMOX1 HNF1B HNRNPA1 HNRNPA2B1 HNRNPA3 HNRNPAB HNRNPC HNRNPH3 HNRNPL HNRNPM HNRNPR HOGA1 HOMER2 HOXA9 HOXB5 HOXB8 HOXD4 HROB HS1BP3 HS3ST3A1 HSCB HSD11B1L HSD17B10 HSD17B4 HSDL2 HSP90AA1 HSP90AB1 HSPA14 HSPA2 HSPA4L HSPA5 HSPB8 HSPBP1 HSPD1 HTATIP2 HYLS1 IAH1 IARS2 ICAM2 ICMT ID1 ID3 IDH2 IDH3B IFI27L2 IFI6 IFIH1 IFNAR1 IFNGR1 IFRD2 IFT46 IFT56 IFT57 IGDCC4 IGF2R IGFBP6 IGFBP7 IKBIP IL15 IL27RA IL32 IL4I1 IL7R ILF2 ILF3 IMP4 IMPDH2 INA INCENP INF2 INO80E INPP4B INPP5D INPPL1 INSIG2 INTS10 IP6K2 IPO11 IPO4 IQCK IQGAP1 IRAK1 IRAK2 IRF2BP2 IRF2BPL IRF7 IRF9 ISCA1 ISCU ITGA11 ITGA2 ITGA3 ITGAE ITGAV ITGB1 ITGB3 ITGB3BP ITGB5 ITM2C ITPR3 IVNS1ABP JADE1 JADE2 JADE3 JAG1 JAG2 JAK1 JMJD8 JUN JUP KARS1 KCNIP1 KCNJ16 KCTD4 KCTD5 KCTD9 KDELR2 KDM1A KHDRBS1 KIAA0319L KIAA1217 KIAA2013 KIDINS220 KIF11 KIF14 KIF15 KIF18A KIF20A KIF20B KIF23 KIF2C KIF4A KIFC2 KLF11 KLF2 KLHL13 KLHL3 KMT5B KNSTRN KPNA2 KPNB1 KRT18 KRT19 KRT80 KRT81 KYNU L1CAM LACTB LACTB2 LAGE3 LAMA3 LAMB1 LAMC2 LAMP1 LAMP2 LARP1B LARP6 LAS1L LBH LBR LCAT LEF1 LEPROT LGALS3BP LGALS9 LGALSL LGR4 LHB LHFPL2 LIAT1 LIMS1 LIN9 LINGO2 LIPA LMF2 LMNA LMNB1 LMNB2 LMO4 LPAR5 LPXN LRFN3 LRMDA LRP11 LRPAP1 LRR1 LRRFIP2 LRRN4 LSM3 LSM5 LSM7 LTAP1 LTBR LTV1 LUZP1 LY96 LYAR LYPD1 LYPLAL1 LZTR1 M6PR MACF1 MACROD1 MACROH2A1 MAD2L1 MAD2L2 MAFA MAGOH MAGOHB MAK16 MAL2 MALSU1 MAMDC4 MAN2B2 MANBA MAP1LC3A MAP3K8 MAP4K3 MAPK11 MAPK7 MAPKAP1 MAPKAPK5 MARF1 MASTL MB21D2 MBOAT7 MBP MCM10 MCRS1 MCUB MCUR1 MED22 MED30 MERTK METTL1 MEX3B MGARP MGAT4B MGLL MGRN1 MGST1 MGST3 MIB2 MICAL1 MICOS13 MIMS2 MIPEP MIS18BP1 MITF MIX23 MLEC MLLT11 MLPH MMACHC MME MMP11 MMP24 MMP7 MN1 MND1 MNS1 MNT MOAP1 MOCOS MPC1 MPP1 MPV17L2 MPZL2 MR1 MRGBP MRM3 MRPL1 MRPL11 MRPL12 MRPL15 MRPL16 MRPL19 MRPL20 MRPL21 MRPL22 MRPL23 MRPL28 MRPL30 MRPL35 MRPL37 MRPL38 MRPL4 MRPL43 MRPL51 MRPL53 MRPL55 MRPL58 MRPS10 MRPS12 MRPS15 MRPS16 MRPS18B MRPS2 MRPS22 MRPS24 MRPS27 MRPS34 MRPS7 MRPS9 MRRF MRS2 MRTO4 MSC MSI2 MSLN MSRB3 MTAP MTDH MTFR1 MTMR2 MTMR9 MTSS1 MTX1 MUC1 MVD MVP MXD3 MXD4 MYC MYD88 MYG1 MYH9 MYL5 MYLK NABP2 NADSYN1 NAE1 NAGK NAP1L1 NARS2 NAT10 NBL1 NBPF10 NBPF20 NCALD NCAM1 NCAPD2 NCAPG2 NCEH1 NCS1 NCSTN NDC1 NDC80 NDN NDUFA7 NDUFA9 NDUFAB1 NDUFAF6 NDUFB10 NDUFB6 NDUFB7 NDUFB8 NDUFS3 NDUFS7 NDUFV1 NDUFV2 NEDD4 NEDD4L NEK2 NELFCD NEURL2 NEXN NFE2L1 NFE2L2 NFE2L3 NFKBIZ NGF NGLY1 NHERF1 NHLRC3 NHP2 NIBAN2 NICN1 NIF3L1 NINJ1 NIP7 NIPSNAP2 NISCH NME1 NME1-NME2 NME2 NME6 NOB1 NOC4L NOL11 NOL6 NOL7 NOLC1 NOP16 NOP2 NOP56 NOSIP NPC1 NPC2 NPDC1 NPEPPS NPM3 NPRL3 NPTN NPTX1 NRAS NRIP1 NRIP3 NRP1 NSG1 NSMCE2 NSUN2 NT5C NT5C3B NT5DC2 NT5E NTM NUAK2 NUCB1 NUCKS1 NUCLEOLIN NUDC NUDCD2 NUDT1 NUDT14 NUDT15 NUDT2 NUDT6 NUF2 NUP107 NUP155 NUP160 NUP188 NUP205 NUP35 NUP37 NUP54 NUP62 NUP88 NUP93 NUSAP1 NXN OAS1 OAS2 OCIAD2 ODC1 ODF2 OIP5 OPA1 OPTN ORC1 ORC2 OSBPL2 OSBPL3 OSCAR OSCP1 OSTM1 OXR1 P2RX4 P3H2 P4HA2 PA2G4 PABPC1 PAG1 PAGR1 PAICS PAM PANK1 PAPLN PAPPA PARK7 PARL PARP1 PARP10 PARP14 PARP2 PARP3 PARPBP PARVB PAXIP1 PBK PBX3 PCLAF PCMTD1 PCNA PCNP PCNX1 PCNX2 PCNX4 PDCD10 PDCD2L PDCD5 PDGFB PDHB PDLIM1 PDLIM7 PDSS1 PEA15 PEMT PER2 PERP PEX11B PFAS PFDN6 PGAP6 PGBD1 PGCKA1 PGM2 PHB2 PHF1 PHF11 PHF19 PHF5A PHGDH PHLDA1 PHLDA3 PHPT1 PHTF1 PHYH PIAS2 PIDD1 PIF1 PIGN PIGV PIH1D1 PIMREG PIP5K1C PITHD1 PITPNB PITPNC1 PITPNM1 PITRM1 PJA2 PKIA PLA2G4C PLAAT3 PLAAT4 PLAT PLCD3 PLCG2 PLCL2 PLEKHA1 PLEKHF1 PLEKHG3 PLEKHM1 PLEKHO1 PLGRKT PLIN2 PLK1 PLK4 PLOD1 PLOD2 PLPP2 PLPP3 PLPP4 PLSCR1 PLSCR4 PLXNA1 PLXNA3 PLXNB1 PMAIP1 PMM2 PMPCA PMPCB PNMA2 PNO1 PNPLA2 PNPO POC1A POC5 POFUT2 POLD4 POLDIP2 POLE2 POLE3 POLQ POLR1C POLR1E POLR1H POLR2B POLR2C POLR2D POLR2F POLR2G POLR2I POLR2J POLR3H POMT2 POP1 POP5 PORCN POU2F2 PPAN PPFIBP1 PPIC PPIH PPIL1 PPM1D PPM1M PPP1CC PPP1R14B PPP1R14C PPP1R15A PPP2R5C PPP2R5D PPT1 PQBP1 PRAME PRDX1 PRDX5 PRELID1 PRICKLE4 PRIM1 PRKAB1 PRKAR1B PRKAR2A PRKCA PRKD1 PRKX PRMT1 PRMT5 PRNP PROM1 PROSER2 PRPF31 PRPF38A PRPF4 PRPSAP2 PRR11 PRRG1 PRXL2A PRXL2C PSEN2 PSIP1 PSMA1 PSMA3 PSMA4 PSMB1 PSMB3 PSMB6 PSMB7 PSMB8 PSMB9 PSMC1 PSMC3 PSMC5 PSMD12 PSMD14 PSMD2 PSMD6 PSMD8 PSMD9 PSME4 PSMG1 PSRC1 PTBP1 PTDSS1 PTGER4 PTGES3 PTGR1 PTK2 PTK7 PTMS PTPN2 PTPRB PTPRD PTPRE PTPRF PTPRM PTPRR PTPRU PTTG1 PUF60 PUS1 PUS7 PWP1 PXDN PXYLP1 PYCARD PYGL QNG1 RAB23 RAB29 RAB34 RAB38 RAB40B RAB4B RAB5B RAB7A RABAC1 RABEPK RACGAP1 RAD21 RAD23B RAD51 RAD51AP1 RAD54L RAI14 RALA RALGDS RAN RANBP1 RAPGEF1 RASL11B RASSF2 RBBP9 RBCK1 RBM14 RBM28 RBM38 RBM42 RBM4B RBMX RBP7 RBX1 RCAN1 RCC1 RECK RECQL4 REEP4 RELN REPIN1 RETREG1 RETSAT RFC3 RFC4 RFC5 RFLNB RFNG RGL1 RGMB RGS10 RGS12 RGS20 RHBDF1 RHBDF2 RHOB RHOBTB3 RHOD RHOT1 RIMS2 RIN2 RIOK3 RMC1 RMND1 RNASE4 RNASEH1 RNF126 RNF13 RNF144B RNF19A RNF19B RNF26 RNF38 RNFT2 ROMO1 RPA3 RPF1 RPF2 RPL13 RPL14 RPL21 RPL26L1 RPL29 RPL3 RPL36A RPL39L RPL4 RPL41 RPL5 RPL6 RPL7 RPL8 RPLP0 RPLP1 RPP40 RPRD1A RPS13 RPS14 RPS2 RPS21 RPS24 RPS5 RPS6KA2 RPS6KA4 RPS6KB2 RPS7 RPUSD2 RPUSD3 RPUSD4 RRAD RRAGB RRAGC RRAGD RRM2 RRM2B RRP15 RRP36 RRS1 RSL1D1 RTCB RTL8A RTL8C RTN4IP1 RUMY4 RUVBL2 RWDD1 RXRA RXYLT1 S100A11 S100A2 S100A3 S100A4 SAA2 SAA4 SACK1D SAMD9 SAMM50 SAP30 SAPCD2 SARAF SAT1 SBK1 SCAMP1 SCARB2 SCD5 SCG5 SCN2A SCN3A SCOC SCRIB SDC1 SDHAF3 SDHB SEC31A SEC61A1 SEH1L SEL1L3 SEMA4D SEPHS1 SERF2 SERINC3 SERPINA1 SERPINH1 SESN1 SESN2 SET SETD3 SETMAR SFXN1 SFXN4 SGCE SGIP1 SGO1 SGSH SH3BP4 SHANK3 SHC1 SHC4 SHFL SHISA2 SHISA5 SHLD2 SHMT2 SHROOM3 SIGMAR1 SIRPA SIVA1 SKA1 SKA3 SKAP2 SKIC8 SKP1 SKP2 SLC11A2 SLC12A4 SLC16A9 SLC19A1 SLC1A1 SLC22A15 SLC22A17 SLC25A10 SLC25A19 SLC25A22 SLC25A29 SLC25A3 SLC25A37 SLC2A10 SLC2A11 SLC31A2 SLC35A1 SLC35B1 SLC35B3 SLC35F2 SLC35F5 SLC36A4 SLC38A5 SLC39A10 SLC40A1 SLC41A3 SLC43A3 SLC4A11 SLC50A1 SLC67A1 SLC6A15 SLC9A1 SLFN11 SLFN5 SLIRP SLK SLN SMAD3 SMARCB1 SMC2 SMC4 SMIM12 SMIM14 SMIM19 SMIM43 SMYD4 SNAI2 SNAPC1 SNCA SNF8 SNRNP25 SNRNP40 SNRPA SNRPA1 SNRPB SNRPB2 SNRPC SNRPD1 SNRPD2 SNRPF SNRPN SNTB1 SNU13 SNX2 SNX33 SNX4 SNX5 SNX8 SORBS2 SOX4 SP100 SP140 SPA17 SPAG5 SPATA18 SPC24 SPG11 SPHK1 SPINT1 SPRED1 SPRY1 SPSB3 SPTBN1 SQSTM1 SRC SRGAP1 SRM SRP72 SRPRB SRPX SRRD SRSF1 SRSF2 SRSF5 SSBP1 SSH1 SSNA1 SSR2 SSRP1 ST3GAL1 ST6GAL1 STAMBPL1 STARD13 STAT1 STAT3 STIL STIM1 STIP1 STK26 STK32B STK38 STOM STOML2 STOX2 STRAP STT3B STX12 STX1A STX3 SUGCT SULT1C4 SUMO3 SUN2 SUSD1 SUSD6 SUV39H1 SVIL SYT11 SYT13 SYT15 SYTL1 SYTL4 TACC3 TACO1 TAF5 TAGLN2 TAGLN3 TAMM41 TANC1 TAOK2 TAX1BP1 TBC1D2B TBC1D31 TBC1D4 TBC1D9 TBCE TBL1X TBX15 TCEA2 TCEA3 TCEAL8 TCERG1 TCF25 TCF4 TCIM TCIRG1 TDRD7 TEAD4 TEDC1 TEDC2 TENT4B TENT5A TERF1 TFAM TFAP2A TFB2M TFIP11 TFPT TGFBR2 TGFBR3 TGIF1 TGM2 THAP11 THAP12 THBS1 THOC7 THOP1 THSD1 THSD4 TIAM2 TIGAR TIGD5 TIMCC TIMELESS TIMM10 TIMM44 TIMP1 TIPE1 TIPRL TK2 TLCD4 TLCD5 TLE1 TLL2 TM2D1 TM2D2 TM2D3 TM4SF1 TM7SF2 TM7SF3 TM9SF1 TMBIM4 TMEM106C TMEM126A TMEM140 TMEM14B TMEM183A TMEM185A TMEM200A TMEM217 TMEM219 TMEM256 TMEM44 TMEM51 TMEM54 TMEM59 TMEM87A TMEM98 TMPO TMPRSS2 TMTC4 TNFAIP3 TNFAIP8 TNFRSF10A TNFRSF10B TNFRSF14 TNFRSF1A TNFRSF21 TNFRSF25 TNFRSF6B TNFRSF9 TNFSF13B TNFSF4 TNIK TNIP1 TNK2 TNS3 TOMM20 TOMM22 TOMM34 TOMM40 TOP2A TP53BP1 TP53I3 TP53INP1 TP53INP2 TPD52L1 TPM2 TPM3 TPM4 TPMT TPX2 TRA2A TRABD TRAF3IP2 TRAK1 TRAM2 TRAP1 TRAPPC9 TRIAP1 TRIM2 TRIM21 TRIM22 TRIM24 TRIM26 TRIM4 TRIM47 TRIM5 TRIM55 TRIM58 TRIM8 TRIOBP TRIP4 TRIT1 TRMT1 TRMT112 TRMT5 TROAP TSC22D1 TSEN15 TSKU TSPAN14 TSPAN33 TSPAN9 TST TTC27 TTC3 TTC32 TTC8 TTF2 TTK TTYH3 TUBA1C TUBA4A TUBB2B TUBB4B TUFM TWIST1 TXNIP TXNRD2 U2AF1 U2AF2 UBA7 UBAP2L UBE2C UBE2G1 UBE2H UBE2J1 UBE2L3 UBE2L6 UBE2T UBQLN2 UBXN11 UBXN2A UCHL5 ULK1 UNC93B1 UNG UNKL UQCC2 UQCC4 UQCR10 UQCRFS1 URM1 UROD USP13 UTP11 UTP18 UTP4 VAMP1 VAPA VARS1 VAT1 VCAN VCL VKORC1 VOPP1 VPS25 VPS41 VPS4B VPS8 VRK1 VSTM1 WASL WBP11 WDR12 WDR18 WDR26 WDR4 WDR45B WDR62 WDR74 WDR75 WDR91 WIPI1 WIPI2 WLS WNK4 WRAP53 WSB1 WWC1 XPC XPO1 XPO4 XPR1 XRCC6 XXYLT1 YAP1 YARS1 YBX1 YEATS2 YPEL2 YPEL5 ZBTB20 ZBTB33 ZBTB4 ZC3H12A ZC3HC1 ZDHHC14 ZDHHC6 ZEB2 ZFAND3 ZFAND5 ZFPM1 ZFYVE26 ZHX2 ZNF165 ZNF195 ZNF207 ZNF217 ZNF219 ZNF22 ZNF239 ZNF250 ZNF280D ZNF319 ZNF337 ZNF462 ZNF503 ZNF511 ZNF519 ZNF622 ZNF654 ZNF689 ZNF789 ZNF83 ZNF839 ZNFX1 ZNG1E ZNHIT6 ZSWIM8 ZWILCH ZWINT ZYX

Column: pone.0060213.s010.xlsx-D_VD3-U_Veh-Symbol
Caption: The significantly changed genes (>1.5 fold, q<0.05) were retrieved and annotated (**Table S1**)  Gene lists (>1.5 fold, q<0.05).(XLSX)  Click here for additional data file
Genes (2133): A4GALT AARS1 AARSD1 ABCA1 ABCA12 ABCB1 ABCB4 ABCC3 ABCC4 ABCC5 ABCE1 ABCF1 ABCF2 ABHD12 ABHD16A ABI2 ABLIM1 ABLIM3 ABTB1 ABTB3 ACAT1 ACKR3 ACO1 ACOT1 ACOT7 ACOT9 ACSS2 ACTA2 ACTG2 ACVR1 ACVR1B ADA ADAM19 ADAMTS5 ADAMTS6 ADAMTS9 ADAP1 ADD3 ADGRB2 ADGRF1 ADGRG1 ADHFE1 ADISSP ADM ADSL AEN AFAP1L1 AFAP1L2 AFF1 AFG3L2 AGO1 AGPAT1 AGPAT3 AHNAK AIF1L AIMP2 AIRIM AK1 AK2 AK3 AK5 AKAP11 AKAP12 AKAP13 AKR1B1 AKR1C3 AKR7A3 ALDH16A1 ALDH1A3 ALDH1B1 ALDH4A1 ALG14 ALKBH3 ALKBH7 ALOX5 ALYREF AMD1 AMMECR1 AMOT AMY1A ANAPC10 ANAPC15 ANAPC5 ANGPTL4 ANKRA2 ANKRD1 ANKRD10 ANKRD13A ANKRD16 ANKRD29 ANKRD33 ANKRD37 ANLN ANOS1 ANP32B ANPEP ANTXR2 ANXA3 ANXA4 AOX1 AP1S1 AP1S2 APAF1 APLP1 APOBEC3B APOBEC3C APOLD1 APP ARF1 ARF5 ARHGAP11B ARHGAP19 ARHGAP22 ARHGAP33 ARHGDIB ARHGEF2 ARHGEF28 ARHGEF3 ARHGEF6 ARID3A ARID5B ARL2 ARL4A ARL4C ARL8B ARMCX3 ARPC2 ARSA ARSD ASAP1 ASAP2 ASB13 ASCC3 ASPM ASTN2 ATAD3A ATF3 ATG4B ATL3 ATM ATOH8 ATOSA ATP2A2 ATP2B4 ATP2C1 ATP5F1B ATP5F1C ATP5F1D ATP5MC1 ATP5ME ATP5PB ATP6AP2 ATP6V0E1 ATP6V0E2 ATP6V1D ATP6V1E1 ATP9A ATPAF1 ATRIP AUNIP AURKA AURKAIP1 AURKB AXL B3GAT3 B4GALT1 BAAT BABAM1 BACC1 BARD1 BAX BBLN BCAP29 BCAT2 BCCIP BCHE BCL2 BCL2L1 BCL2L12 BCL3 BCL7C BEX2 BEX3 BEX4 BGN BHLHE40 BIK BIRC5 BKGD BLM BLOC1S2 BMP1 BMP4 BMPR2 BMS1 BNIP3 BNIP3L BOP1 BORA BRD8 BRD9 BRSK1 BSCL2 BST1 BST2 BTBD10 BTF3 BTG1 BTG2 BUB1 BUB1B BUD23 C11orf68 C19orf33 C1QBP C1QL4 C1QTNF1 C1R C1S C1orf53 C3 C5 C5orf46 C6orf58 C8orf33 CA12 CA2 CAB39 CACYBP CAMK2N1 CAMP CAMSAP2 CAP1 CAPRIN1 CARM1 CASK CASP1 CASP4 CAT CAV1 CAVIN2 CAVIN3 CBLB CBLN2 CBR3 CBY1 CCDC106 CCDC124 CCDC138 CCDC14 CCDC148 CCDC198 CCDC25 CCDC28A CCDC34 CCDC59 CCDC90B CCDC97 CCDC9B CCL20 CCN1 CCNA2 CCNB1 CCNB2 CCNC CCND2 CCNDBP1 CCNF CCNG1 CCPG1 CCT2 CCT3 CCT6B CCT7 CD14 CD151 CD24 CD276 CD44 CD46 CD59 CD70 CD82 CDA CDC20 CDC25A CDC25B CDC25C CDC45 CDC50A CDCA2 CDCA3 CDCA4 CDCA5 CDCA7L CDCA8 CDCP1 CDH10 CDH11 CDH13 CDK18 CDK6 CDK7 CDKN1A CDKN1C CDKN2A CDKN2B CDKN2C CDKN3 CDR2 CEACAM1 CEBPB CEBPD CELSR3 CEMIP2 CENPA CENPE CENPF CENPL CENPM CENPN CENPV CENPW CEP104 CEP135 CEP152 CEP20 CEP55 CEP85 CERS6 CES2 CFAP58 CFAP68 CFB CFH CGB1 CGB5 CGGBP1 CGN CHCHD4 CHCHD5 CHCHD6 CHD4 CHD9 CHEK1 CHIC2 CHLSN CHRAC1 CHST15 CHST7 CITED2 CITED4 CKAP2 CKAP2L CKAP5 CKB CKLF CKS1B CKS2 CLASP1 CLCA2 CLDN1 CLDN2 CLDN23 CLEC4E CLIP2 CLPP CLPX CLSTN1 CLTA CLTRN CMBL CMC2 CMIP CMSS1 CMTM3 CMTM4 CNIH3 CNOT7 CNOT9 CNRIP1 CNTNAP2 COASY COL16A1 COL18A1 COL4A5 COL7A1 COL8A1 COMMD6 COPRS COPS6 COQ2 COQ3 COQ8A CORO1B COX14 COX17 COX5A COX5B COXFA4L3 CPD CPE CPQ CPSF2 CPSF4 CRACR2B CREBRF CREG1 CRELD1 CRIM1 CRK CRLF3 CRMP1 CROT CRTAP CRYAB CRYZ CS CSE1L CSF2 CSMD3 CSNK1G1 CSNK1G2 CSNK2A2 CST3 CSTF2 CSTF3 CSTPP1 CTCFL CTDSPL CTHRC1 CTIF CTNNAL1 CTSB CTSC CTSD CTSL CTSZ CUL1 CUL5 CUTA CWC27 CWF19L1 CXADR CXCL1 CXCL12 CXCL16 CXCL2 CXCL5 CXCL6 CXCL8 CXXC5 CXorf38 CYB561 CYB561A3 CYB5A CYB5R1 CYB5R3 CYBRD1 CYC1 CYFIP2 CYGB CYP24A1 CYP2J2 CYP2S1 CYP3A5 CYSTM1 CYTH1 DAB2 DAW1 DBNDD1 DCAF15 DCAKD DCBLD2 DCDC2 DCLK1 DCLK2 DCN DCPS DCTN3 DCUN1D3 DCUN1D5 DCXR DDIAS DDIT3 DDIT4 DDIT4L DDR1 DDX10 DDX18 DDX19B DDX21 DDX39A DDX60 DEF8 DEGS1 DENND2A DENND6B DEPDC1B DEPP1 DESI1 DESI2 DGKA DHRS11 DHRS3 DHRS4 DHX30 DIAPH3 DIDO1 DIMT1 DIS3L DIXDC1 DKC1 DKK2 DKK3 DLGAP5 DLL3 DNAJB6 DNAJB9 DNAJC12 DNAJC22 DNLZ DNPH1 DOCK2 DPCD DPH2 DPH5 DPP4 DPYSL2 DPYSL3 DPYSL4 DRAM1 DRAP1 DRAXIN DRC10 DSE DTD1 DUS2 DUS3L DUSP1 DUSP10 DUSP12 DUSP23 DUSP3 DUSP5 DUSP6 DUT DYNC2I2 DYSF E2F2 E2F5 EBI3 EBNA1BP2 EBP ECHDC3 ECHS1 ECI2 ECPAS EDEM2 EDN1 EDNRA EEF1A2 EEF1AKMT3 EEF1B2 EEF2 EEIG1 EFEMP1 EFNA1 EFTUD2 EGR1 EHD4 EIF2A EIF3B EIF3F EIF3G EIF3I EIF3J EIF3L EIF4A2 EIF4A3 EIF5 EIF5A EIF6 ELAC2 ELF3 ELMO2 EMC4 EMC9 EMD EMG1 EMP3 ENC1 ENDOG ENO2 ENSA ENTR1 ENTREP1 ENTREP3 EPAS1 EPB41L3 EPDR1 EPHA4 EPSTI1 ERAL1 ERCC2 ERCC5 ERCC6L ERGIC1 ERMP1 ERP29 ESPL1 ETS2 ETV5 ETV6 EWSR1 EXO1 EXOG EXOSC10 EXOSC2 EXOSC3 EXOSC6 EXOSC9 EXT2 EYA3 EZR F11R F3 FAAP100 FAAP20 FADS1 FAM107B FAM110A FAM110B FAM13B FAM20C FAM216A FAM24B FAM43A FAM89B FANCD2 FARP1 FAS FASN FASTKD4 FAT1 FBL FBN1 FBXL13 FBXO22 FBXO32 FBXW7 FBXW9 FCGRT FECH FEZ1 FGB FH FHL1 FHL2 FHOD3 FICD FILIP1 FILIP1L FIRRM FJX1 FKBP1A FLG FLII FLRT2 FLRT3 FMNL2 FN1 FN3KRP FNBP1 FNTA FOSL1 FOXA1 FOXC1 FOXD1 FOXM1 FOXN3 FOXO1 FOXRED1 FRAS1 FRMD6 FST FTSJ1 FUCA1 FUOM FUT4 FUT8 FXR1 FXYD2 FYN FZD2 G0S2 G3BP2 GAB2 GABARAPL1 GAD1 GADD45A GADD45B GALC GALK1 GALNT12 GAMT GAR1 GART GAS2L3 GAS6 GBA1 GBE1 GBP1 GBP2 GCAT GCC1 GCHFR GCNT3 GCSH GDF15 GDF5 GDI1 GEM GEMIN4 GET1 GET4 GFOD1 GFRA1 GGT1 GGTLC2 GINS2 GINS3 GINS4 GJA1 GLB1 GLIPR1 GLIPR2 GMNN GNB4 GNG11 GNL3 GNPTG GOLGA8B GOLT1A GPATCH4 GPC1 GPC4 GPR137B GPR176 GPR37 GPRC5C GPRIN2 GPSM2 GPT2 GPX1 GRAMD2B GRB10 GRK5 GRN GRPEL1 GRWD1 GSDMB GSDME GSTM1 GSTZ1 GTF2F1 GTF2H3 GTF3C5 GTPBP6 GTPBP8 GTSE1 GUF1 H1-0 H1-10 H1-2 H2AX H2AZ1 H2BC12 H3-3B H4C3 HACL2 HADH HADHA HAPLN1 HAS3 HASPIN HAUS8 HBEGF HBP1 HCFC1R1 HDAC3 HDAC9 HDDC2 HDGF HDHD5 HEATR1 HELZ2 HERC5 HERC6 HES1 HES6 HEXB HFE HIF1A HJURP HKDC1 HLA-A HLA-DMA HLA-DOA HLA-F HLA-G HMBS HMGB2 HMGB3 HMGCR HMGCS1 HMGN2 HMMR HMOX1 HNF1B HNRNPA1 HNRNPA3 HNRNPC HNRNPL HNRNPM HNRNPR HOGA1 HOMER2 HOMER3 HOXB5 HOXB8 HOXC4 HPS3 HROB HS3ST1 HS3ST3A1 HSD17B8 HSDL2 HSP90AA1 HSP90AB1 HSPA12A HSPA4L HSPA5 HSPA8 HSPB8 HSPBP1 HTATIP2 HTRA1 HYLS1 IARS2 ICAM2 ICMT ID1 ID2 ID3 IDH2 IDH3B IDUA IFI27 IFI27L2 IFI44 IFI44L IFI6 IFIH1 IFITM1 IFITM2 IFITM3 IFRD2 IFT46 IFT56 IFT57 IGDCC4 IGF2R IGFBP3 IGFBP5 IGFBP6 IGFBP7 IGFL3 IKBIP IL15 IL1A IL1B IL27RA IL32 IL4I1 IL6 ILF2 ILF3 IMP4 IMPA2 IMPDH1 IMPDH2 INA INCENP INF2 INO80E INPP4B INPP5D INSIG2 INTS10 IP6K2 IPO11 IPO4 IQCK IQGAP1 IRAK1 IRAK2 IRF2BP2 IRF2BPL IRF9 ISCA1 ISCU ISG15 ISG20 ISOC2 ITGA11 ITGA2 ITGA3 ITGAE ITGAV ITGB3 ITGB5 ITM2C ITPA ITPR2 ITPR3 ITPRIP IVNS1ABP JADE1 JADE2 JADE3 JAG2 JAK1 JMJD8 JUN JUP KARS1 KBTBD11 KCMF1 KCNIP1 KCNJ16 KCNJ8 KCTD4 KCTD5 KDELR2 KDM1A KHDRBS1 KIAA0319L KIAA1217 KIAA1549L KIAA2013 KIDINS220 KIF11 KIF14 KIF15 KIF18A KIF20A KIF20B KIF23 KIF2C KIF4A KIFC1 KLF11 KLF2 KLF4 KLF6 KLHL13 KLHL3 KMT5B KNSTRN KPNA2 KRT10 KRT18 KRT19 KRT34 KRT7 KRT80 KRT81 KYNU L1CAM LACTB LACTB2 LAGE3 LAMA3 LAMA5 LAMB1 LAMC2 LAMP1 LAMP2 LARGE1 LARP1B LARP6 LBH LCN2 LCOR LEF1 LEPROT LGALS3BP LGMN LHB LHFPL2 LIAT1 LIMCH1 LIMS1 LINGO2 LIPG LMNA LMNB2 LMO4 LOX LOXL1 LOXL3 LOXL4 LPIN1 LPP LPXN LRATD2 LRFN3 LRIG1 LRMDA LRP11 LRPAP1 LRR1 LRRC8A LRRFIP2 LRRN3 LRRN4 LSM2 LSM5 LSM7 LTAP1 LTBP3 LTV1 LUZP1 LY6E LY96 LYAR LYPD1 LYPLAL1 LZTS1 M6PR MACF1 MACROD1 MAD2L1 MAD2L2 MAEA MAFA MAGOH MAGOHB MAK16 MAL2 MALL MALSU1 MAMDC2 MAMDC4 MAN2B2 MANBA MAOA MAP1LC3A MAP3K7CL MAP3K8 MAP7 MAPK13 MAPK7 MAPKAP1 MARF1 MATN2 MB21D2 MBNL2 MBOAT7 MBP MCM10 MCRS1 MCUB MCUR1 MDK MED22 MED30 MELK MELTF MEOX1 MERTK MEX3B MFGE8 MGARP MGRN1 MGST1 MGST3 MIB2 MICOS13 MIMS2 MIPEP MIX23 MKNK2 MLEC MLLT11 MLPH MMD MMP24 MMP7 MN1 MND1 MNS1 MNT MORC4 MPDU1 MPP1 MPV17L2 MR1 MRGBP MRM3 MRPL11 MRPL12 MRPL20 MRPL21 MRPL22 MRPL23 MRPL28 MRPL35 MRPL37 MRPL38 MRPL4 MRPL43 MRPL51 MRPL53 MRPL54 MRPL58 MRPS10 MRPS12 MRPS15 MRPS18B MRPS22 MRPS24 MRPS27 MRPS34 MRPS35 MRPS6 MRPS7 MRPS9 MRRF MRS2 MRTO4 MSC MSLN MT1E MT1G MT1M MT1X MTAP MTDH MTFR1 MTMR2 MTMR7 MTMR9 MTSS1 MTX1 MUC1 MVP MX1 MX2 MXD3 MXD4 MYDGF MYG1 MYH9 MYLK NABP2 NADSYN1 NAE1 NAGK NAP1L1 NAT10 NBL1 NBPF10 NBPF20 NCAM1 NCAPD2 NCAPG NCAPG2 NCEH1 NCKAP5 NCS1 NCSTN NDC80 NDN NDRG4 NDUFA10 NDUFA9 NDUFAB1 NDUFAF2 NDUFAF6 NDUFB10 NDUFB6 NDUFB7 NDUFS3 NDUFS7 NDUFV1 NDUFV2 NEDD4 NEDD4L NEDD9 NEFM NEK2 NELFCD NETO2 NEU1 NEURL3 NEXN NF2 NFE2L1 NFE2L2 NFE2L3 NFKBIZ NGF NHERF1 NHLRC3 NHP2 NIBAN1 NIBAN2 NICN1 NIF3L1 NINJ1 NIP7 NIPSNAP2 NME1 NME2 NME6 NOC4L NOL6 NOL7 NOLC1 NOP16 NOP2 NOP53 NOP56 NOSIP NOTCH2 NPC1 NPC2 NPLOC4 NPM3 NPPB NPRL3 NPTN NPTX1 NQO1 NR2F2 NR3C2 NRAS NRBP2 NRCAM NREP NRG1 NRIP1 NRIP3 NRP1 NSG1 NSUN2 NSUN5 NT5C NT5C3B NT5DC2 NT5E NTM NTNG1 NTPCR NUAK1 NUCB1 NUCKS1 NUDC NUDCD2 NUDT1 NUDT14 NUDT16L1 NUDT2 NUDT6 NUF2 NUP107 NUP153 NUP155 NUP160 NUP188 NUP205 NUP35 NUP37 NUP54 NUP88 NUP93 NUSAP1 NUTF2 OAF OAS1 OAS2 OCIAD2 ODC1 ODF2 OGG1 OIP5 OLFML3 OPTN ORC1 ORC2 OSBPL3 OSCAR OSCP1 OSTM1 OTUD4 OXA1L P2RX4 P3H2 P4HA2 PA2G4 PAG1 PAGR1 PAICS PAK4 PALLD PAM PANK1 PAPLN PAPPA PAPSS2 PARL PARP1 PARP10 PARP14 PARP3 PARPBP PARVB PAX8 PAXIP1 PBK PBX3 PCDH20 PCLAF PCMTD1 PCNA PCNP PCNX2 PCNX4 PDCD2L PDGFB PDLIM1 PDLIM7 PDPN PDSS1 PDXK PDZK1IP1 PEA15 PEMT PERP PEX11B PEX5 PFAS PFDN1 PFKFB4 PFKL PGAP6 PGCKA1 PHB2 PHF11 PHF19 PHF5A PHGDH PHLDA1 PHLDA3 PHPT1 PHTF1 PHYH PIAS2 PIDD1 PIF1 PIGN PIGV PIK3IP1 PIK3R1 PIM2 PIMREG PIP5K1C PISD PITHD1 PITPNB PITPNC1 PITPNM1 PITRM1 PJA2 PKIA PKMYT1 PLA1A PLA2G4C PLAAT3 PLAAT4 PLAT PLAU PLCL2 PLD3 PLEKHA1 PLEKHF1 PLEKHM1 PLGRKT PLIN2 PLK1 PLK4 PLLP PLOD1 PLOD2 PLPP2 PLPP3 PLPP4 PLSCR1 PLSCR4 PLTP PLXNB1 PMAIP1 PMM2 PMPCB PNKD PNMA2 PNO1 POC1A POC5 POLD4 POLDIP2 POLE3 POLQ POLR1C POLR1E POLR1H POLR2B POLR2C POLR2D POLR2F POLR2G POLR2J POLR3H POLRMT POMT2 PORCN POU2F2 PPAN PPIC PPIH PPM1D PPM1M PPP1CC PPP1R13L PPP1R14B PPP1R14C PPP1R15A PPP2R5C PPP2R5D PPT1 PPTC7 PQBP1 PRC1 PRDX1 PRDX5 PRELID1 PRICKLE2 PRICKLE4 PRIM1 PRKAB1 PRKAR2A PRKCA PRKD1 PRKX PRMT1 PRMT5 PRNP PROM1 PRPF31 PRPF4 PRPS1 PRPSAP2 PRR11 PRR7 PRRG1 PRXL2A PRXL2C PSAP PSMB5 PSMB6 PSMB7 PSMB8 PSMB9 PSMC1 PSMC3 PSMD12 PSMD2 PSMD8 PSMD9 PSMG1 PSRC1 PSTPIP2 PTBP1 PTDSS1 PTGER4 PTGES2 PTGR1 PTGS2 PTHLH PTK2 PTK7 PTMS PTPN1 PTPN2 PTPRB PTPRD PTPRE PTPRM PTPRR PTPRU PTTG1 PUF60 PUS1 PUS7 PWP1 PXDN PXYLP1 PYCARD PYGL PYROXD2 QNG1 QPRT RAB17 RAB23 RAB31 RAB32 RAB33B RAB34 RAB38 RAB40B RAB7A RABAC1 RABEPK RABL6 RAC1 RACGAP1 RAD21 RAD23B RAD51 RAD51AP1 RAD54L RAI14 RALA RALGDS RAN RANBP1 RANGAP1 RAP1GDS1 RARRES1 RARRES2 RASD1 RASL11B RASSF2 RBBP8 RBBP9 RBCK1 RBM14 RBM28 RBM42 RBM4B RBMX RBP7 RCAN1 RCC1 RCC2 RDH10 RECK RECQL4 REEP4 RELN REPIN1 RETREG1 RETSAT RFC3 RFC4 RFC5 RFLNB RFTN1 RGCC RGL1 RGMB RGS12 RGS2 RGS20 RHBDF1 RHBDF2 RHOB RIC8A RIGI RIMS2 RIN2 RINT1 RMC1 RNASE4 RNASEH1 RNASET2 RNF126 RNF13 RNF144B RNF19A RNF26 RNF38 RNFT2 RPF2 RPL13 RPL13A RPL14 RPL29 RPL36A RPL39 RPL39L RPL4 RPL5 RPL8 RPLP0 RPP40 RPS2 RPS21 RPS24 RPS29 RPS6KA2 RPS6KB2 RPS7 RPUSD2 RPUSD4 RRAD RRAGB RRAGD RRM2 RRM2B RRP15 RRP36 RSL1D1 RTCB RTL8A RTL8C RTN4IP1 RUMY4 RUSC1 RUSC2 RUVBL2 RWDD1 RXRA RXYLT1 S100A11 S100A2 S100A3 S100A4 SAA1 SAA2 SAA4 SACK1D SALL2 SAMD4A SAMM50 SAP30 SAPCD2 SARAF SARS2 SAT1 SBK1 SCAMP1 SCARB2 SCD SCD5 SCG5 SCIN SCN2A SCN3A SCOC SCRIB SDC1 SDC4 SEC31A SEL1L3 SEMA3B SEMA4D SERF2 SERINC2 SERPINA1 SERPINE1 SERPINE2 SERTAD3 SESN1 SESN2 SET SETD3 SEZ6L2 SFN SFXN1 SFXN4 SGIP1 SGO1 SGSH SH3BP4 SH3GL3 SH3RF2 SHC4 SHISA2 SHISA5 SHLD2 SHMT2 SHROOM2 SHROOM3 SIGMAR1 SIPA1L2 SIRPA SIVA1 SKA1 SKA3 SKAP2 SKIC8 SKP2 SLC11A2 SLC12A4 SLC15A3 SLC15A4 SLC16A9 SLC19A1 SLC1A1 SLC22A15 SLC22A17 SLC22A3 SLC25A10 SLC25A22 SLC25A29 SLC25A37 SLC2A10 SLC31A2 SLC35A1 SLC35B1 SLC35B3 SLC35F5 SLC38A2 SLC38A5 SLC39A10 SLC39A14 SLC41A3 SLC44A2 SLC44A3 SLC46A3 SLC4A11 SLC50A1 SLC67A1 SLC6A15 SLC7A14 SLC7A2 SLC7A5 SLC9A1 SLCO2B1 SLFN5 SLITRK4 SLN SMAD3 SMARCD1 SMARCD3 SMC2 SMC4 SMIM12 SMIM19 SMIM3 SMIM43 SMYD4 SNAPC1 SNAPC4 SNCA SNF8 SNRNP25 SNRNP40 SNRPA SNRPA1 SNRPB SNRPC SNRPD1 SNRPF SNTB1 SNU13 SNX2 SNX33 SNX5 SNX8 SOCS1 SOD2 SORBS2 SOX4 SOX9 SP100 SP110 SP140 SPA17 SPAG5 SPARC SPATA18 SPC24 SPC25 SPDL1 SPG11 SPOCK1 SPP1 SPRED1 SPRY1 SPSB3 SPTBN1 SQSTM1 SRD5A1 SRGN SRM SRP72 SRPRB SRPX SRRD SRRT SRSF2 SSNA1 SSR2 SSRP1 ST13 ST3GAL1 ST6GAL1 STARD13 STAT1 STAT2 STAT4 STAU2 STC1 STIL STIM1 STIP1 STK24 STK32B STOM STOML2 STOX2 STX12 STX1A STX3 SUB1 SUGCT SULF2 SULT1C2 SULT1C4 SUMO3 SUN2 SUSD1 SUSD6 SUV39H1 SVIL SYT11 SYT13 SYT15 SYTL2 TACC3 TACO1 TAF2 TAF5 TAGLN TAGLN2 TAGLN3 TANC1 TAP1 TAPBP TBC1D2B TBC1D31 TBC1D9 TBX15 TCEA2 TCEA3 TCEAL8 TCERG1 TCF25 TCF4 TCIM TCIRG1 TDRD7 TEAD2 TEAD4 TEDC1 TEDC2 TENT4B TENT5A TENT5B TERF1 TFAP2A TFB2M TFPT TGFA TGFB2 TGFBI TGFBR2 TGFBR3 TGIF1 TGM2 THAP11 THBS1 THOP1 THSD4 TIAM2 TIGAR TIGD5 TIMCC TIMELESS TIMM10 TIMM44 TIMP1 TIMP2 TIPE1 TIPRL TK1 TK2 TLCD4 TLCD5 TLE1 TLL2 TM2D1 TM2D2 TM2D3 TM4SF1 TM7SF2 TM7SF3 TMEM106C TMEM126A TMEM132A TMEM140 TMEM14B TMEM154 TMEM158 TMEM163 TMEM178A TMEM183A TMEM200A TMEM256 TMEM44 TMEM51 TMEM54 TMEM59 TMEM59L TMEM62 TMEM70 TMEM87A TMEM98 TMPO TMPRSS2 TMSB15A TMTC4 TNFAIP3 TNFAIP8 TNFRSF10A TNFRSF10B TNFRSF11B TNFRSF14 TNFRSF1A TNFRSF21 TNFRSF6B TNFRSF9 TNFSF10 TNFSF13B TNIK TNIP1 TNK2 TNS3 TOMM22 TOMM34 TOMM40 TOP2A TP53BP2 TP53I3 TP53INP1 TPK1 TPM3 TPM4 TPMT TPP1 TPX2 TRA2A TRABD TRAF3IP2 TRAK1 TRAM1 TRAP1 TRAPPC9 TRIB1 TRIM2 TRIM22 TRIM24 TRIM26 TRIM32 TRIM4 TRIM47 TRIM55 TRIM58 TRIM8 TRIOBP TRIP13 TRIP4 TRMT5 TRNP1 TROAP TSC22D1 TSEN15 TSKU TSPAN13 TSPAN18 TSPAN33 TSPAN4 TSPAN9 TSPO TST TTC14 TTC27 TTC3 TTC31 TTC32 TTC8 TTF2 TTK TTYH3 TUBA1C TUBB2B TUBB4B TUBB6 TUFM TWIST1 TXNDC12 TXNIP U2AF2 U2SURP UBA7 UBAP2L UBD UBE2C UBE2H UBE2L6 UBE2Q2 UBQLN2 UBTD1 UBXN2A UCHL5 UGT1A6 ULK1 UNC45A UNKL UQCC1 UQCC4 UQCRFS1 URM1 UROD USP13 UTP18 VANGL2 VAPA VARS1 VAT1 VCAM1 VCAN VCL VEGFA VGLL4 VKORC1 VOPP1 VPS13A VPS25 VPS26A VPS33A VPS41 VSTM1 VWCE WASHC3 WASL WBP11 WBP2 WDR12 WDR18 WDR26 WDR4 WDR45B WDR62 WDR74 WFS1 WIPI2 WLS WNK4 WRAP53 WSB1 WSB2 WWC1 WWTR1 XAF1 XPC XPO1 XRCC6 YAP1 YEATS2 YIPF5 YPEL3 YPEL5 ZBTB20 ZBTB33 ZBTB4 ZC3H12A ZC3H3 ZC3HC1 ZDHHC6 ZEB2 ZFAND5 ZFP36L1 ZFPM1 ZFYVE26 ZHX2 ZNF195 ZNF207 ZNF217 ZNF219 ZNF22 ZNF250 ZNF319 ZNF337 ZNF462 ZNF511 ZNF622 ZNF654 ZNF787 ZNF789 ZNF839 ZNFX1 ZNG1E ZNHIT6 ZNRD2 ZSWIM8 ZWILCH ZWINT ZYX
